Paper: PMC12830624
Gene lists read by software from the paper's tables and supplementary files (Rummagene). Names were converted to human gene symbols, whatever the organism studied; row order is not kept.

Column: 41419_2025_8295_MOESM11_ESM.xlsx-Supplement2-genes
Genes (976): SPR, ADO, UFM1, KHDC4, PTK2, OXSR1, NT5DC2, SORBS3, NUP85, TICAM1, HSPA8, NET1, DUSP6, AKT1, WASHC4, TXNL4B, RAB4A, CLPX, ATF5, CAST, CBR1, TRAPPC6A, TBC1D9B, TM9SF3, ERBB2, SIRT3, DRAP1, TXNDC9, FAS, NENF, PCNA, BECN1, CDK7, PIH1D1, GMNN, ARID5B, FASTKD5, ZFP36, GSTM2, HSPB1, NRIP1, DNAJB1, CDC45, UBE2C, ITGB5, SHB, CD44, CBR3, CIAO3, SPAG7, SNX13, MAPKAPK3, RAI14, ATP2C1, SNX11, NOS3, SLC27A3, PSIP1, PDHX, PCBD1, TCEA2, PIK3C2B, TCERG1, CDK1, WASF3, PSMG1, SSBP2, BLTP2, SNX6, AKAP8L, PNP, CDK6, GNA11, ANKRD10, SOX2, HMGCS1, ALDOC, GOLT1B, PAK4, BUB1B, FDFT1, EGR1, BAG3, IL13RA1, SMC3, TCFL5, ELP1, DLD, ETV1, CENPE, TXLNA, KCNK1, EDN1, AARS1, MSRA, GNA15, DNMT3A, RALA, JADE2, CXCL2, FAM20B, RNF167, CTNNAL1, CHEK1, POLE2, GPATCH8, HPRT1, MAT2A, ELOVL6, LYPLA1, ACOT9, SLC35A3, CSNK2A2, ZNF318, CTSD, GFUS, RPP38, TLCD3A, ICAM3, BNIP3L, CETN3, USP22, TPM1, NCAPD2, RBKS, TP53BP2, RELB, ADAT1, NPEPL1, NUP93, FAH, DNAJA3, CTSL, TRAM2, CLTB, HES1, IARS2, TCTN1, ELAVL1, SLC37A4, CCND1, NNT, BPHL, DMAC2L, CHERP, RPIA, TERF2IP, FBXO11, PCK2, EBNA1BP2, BID, DDX10, TBXA2R, SCP2, CDC20, PLOD3, KCTD5, TESK1, FOXJ3, BDH1, IKZF1, MALT1, TBP, PECR, MEST, GLOD4, CALU, TWF2, ARFIP2, PTPN1, ARNT2, ECD, MAST2, AGL, FPGS, STXBP2, RAB21, DERA, CCDC85B, SCRN1, SMC1A, CEBPA, STK10, HMG20B, DUSP3, MYL9, CANT1, CDKN2A, HOXA10, SLC35B1, PDS5A, CHMP6, PCMT1, ABCB6, ARPP19, CCNF, HOOK2, NR3C1, CDC25A, SERPINE1, NFATC4, FBXO7, NIPSNAP1, TLK2, FUT1, RPS6KA1, PHKB, EZH2, MVP, MPC2, TENT4A, CDC42, DFFA, SPP1, SLC35A1, GFPT1, GTF2A2, TRIB1, RFNG, COPS7A, NFATC3, MSH6, MICALL1, CISD1, CASP7, STAT5B, RRAGA, SKIC2, XPNPEP1, GTPBP8, PMAIP1, C2CD2L, TSC22D3, TLR4, SLC25A4, KLHL21, HOMER2, KTN1, PLA2G15, ASAH1, CNDP2, METRN, STX1A, CASP3, TEX10, ISOC1, IGF1R, COG2, LSM6, GRB7, HACD3, KLHL9, TOR1A, IQGAP1, TNIP1, PHGDH, ADRB2, PRUNE1, PLEKHJ1, ICAM1, MTERF3, RFC2, MRPL19, SQSTM1, ATG3, PAF1, UGDH, FGFR4, LPGAT1, MCOLN1, RAE1, HERPUD1, FIS1, TRIM13, APPBP2, NGRN, CARMIL1, H2BC21, NOL3, HS2ST1, CDK19, PLCB3, MOK, GNAS, ALDH7A1, SRC, INSIG1, CREB1, PHKA1, CNOT4, ATP6V0B, POP4, IFNAR1, ACLY, MKNK1, PGRMC1, ABHD6, TOP2A, RALGDS, UBE3B, FAT1, MACF1, CD58, AKAP8, HIF1A, SYNGR3, SLC1A4, CIAPIN1, BHLHE40, EXT1, EPB41L2, FRS2, MAP3K4, UTP14A, NISCH, H2BC12, S100A4, NUP133, IL4R, PRKAG2, NUCB2, CCDC86, CALM3, CXCR4, PAK6, FSD1, DNAJB6, NFE2L2, CCND3, PAFAH1B3, GPC1, ERBB3, SNAP25, ST6GALNAC2, DYNLT3, ABCF3, TJP1, DCTD, FKBP4, STAT1, DDX42, ITFG1, FZD1, RBM15B, MAPKAPK2, PTPRC, PTPRK, CHIC2, DNAJC15, RALB, PPP2R5E, PEX11A, DAXX, RGS2, SH3BP5, DUSP11, FCHO1, MCUR1, LAMA3, MIF, ADGRG1, G3BP1, NUDCD3, CCDC92, RPA1, PAK1, HK1, HMGCR, DCK, USP1, PRKACA, FGFR2, ZBTB35, PRSS23, CASP10, TSKU, DCUN1D4, TIMELESS, ADI1, PSRC1, KAT6A, KIF2C, RRP1B, CAPN1, RHOA, BAMBI, ATF6, PRR15L, ATMIN, VAV3, SKP1, CTTN, HDAC6, VAPB, CDH3, VAT1, WFS1, TBX2, MAN2B1, TUBB6, NOTCH1, TFDP1, SATB1, AXIN1, GLRX, CRKL, CHP1, HMOX1, PAX8, TP53, MAP2K5, ACBD3, XPO7, GAPDH, BACE2, HYOU1, P4HTM, CAMSAP2, BLMH, SMARCC1, TM9SF2, CCNA2, MYC, CRELD2, NCOA3, FOXO3, INTS3, PAICS, TRAP1, IGF2BP2, WDTC1, JPT2, TARBP1, LGMN, GADD45B, MYBL2, ANXA7, ARL4C, RPS6, PLSCR1, UBR7, NUP62, SUPV3L1, ADAM10, GDPD5, ABHD4, CPNE3, CDK2, SMARCA4, SPAG4, THAP11, GATA2, POLD4, MBNL1, PIK3CA, HSPA4, CEP57, PRKX, PAFAH1B1, GRB10, EFCAB14, EXOSC4, SMARCD2, FHL2, STK25, CDK5R1, TMEM97, CYCS, LSR, CFLAR, OXA1L, RPS5, NUSAP1, PPIE, DNAJB2, IPO13, PCCB, DUSP14, TGFBR2, STUB1, CYB561, DUSP4, CHMP4A, CSK, PXMP2, UBE2A, FBXO21, PGM1, SOCS2, CRK, CD40, TES, ITGAE, ASCC3, CORO1A, MAMLD1, PTGS2, CCNE2, KLHDC2, HAT1, CHAC1, CRTAP, CREG1, KIF20A, TCEAL4, TMEM50A, BRCA1, PIN1, STIMATE, TSEN2, SCAND1, LYRM1, RPL39L, IDE, PRKCD, PWP1, CLIC4, RPN1, BAX, HDAC2, CAB39, RAB31, PYCR1, UBE3C, COPB2, EIF5, ABCF1, TLE1, APP, ERO1A, TERT, RPA2, CCL2, E2F2, PIP4K2B, PRCP, DAG1, STXBP1, BIRC5, INPP1, RAB11FIP2, GPER1, MBNL2, NUDT9, IER3, PSMD9, MLEC, PLSCR3, TP53BP1, TXNRD1, POLR1C, ATP1B1, PSME1, SOX4, VDAC1, KEAP1, C2CD5, NFIL3, HTRA1, KAT6B, CGRRF1, GFOD1, ZNF589, SLC35F2, HMGA2, PPP1R13B, DYRK3, C2CD2, WASHC5, EDEM1, FYN, PSMB10, BAD, LBR, SENP6, CCNB2, DFFB, MAP4K4, KIF5C, EIF4EBP1, PFKL, RAD51C, CEBPD, TCTA, LAP3, DDIT4, PRKCH, DECR1, NRAS, MYO10, ST3GAL5, YKT6, S100A13, TRAPPC3, KDM5B, STAP2, VPS28, ZDHHC6, TIMM22, NOLC1, IKBKE, NSDHL, KDELR2, RNMT, NVL, CCNH, CCNA1, SLC11A2, RRP8, NPDC1, MMP1, ICMT, SPDEF, NFKBIA, USP7, PIGB, YTHDF1, OXCT1, TOMM70, VPS72, POLR2I, PARP1, TSPAN6, SLC5A6, CNPY3, PRKCQ, STAT3, RTN2, FAIM, ADGRE5, NFKB2, ID2, MBTPS1, CCNB1, AKR7A2, ETFB, FOS, PGAM1, PPIC, PIK3R3, BCL2, CEBPZ, SYPL1, MPZL1, NUP88, MAPKAPK5, MMP2, AURKA, PSMB8, NR2F6, PIK3R4, SGCB, ACAT2, MRPS16, LIG1, ENOSF1, XBP1, MRPL12, ACD, BNIP3, MYCBP, KIF14, MTA1, STMN1, CERK, GNAI1, SACM1L, SNCA, STAMBP, PARP2, ATP6V1D, PLEKHM1, NIT1, TMCO1, P4HA2, HSD17B10, NPRL2, PSMD4, RASA1, LRPAP1, COASY, RPA3, ARHGEF12, RAB27A, ZNF395, ARID4B, COG4, ZNF274, CAT, AURKB, SPTLC2, CSNK1A1, RUVBL1, ADH5, KIT, RBM6, ST7, HEBP1, PYGL, PLK1, DENND2D, NFKBIB, POLR2K, TIMM9, GTF2E2, KDM3A, IKBKB, SLC25A46, PPARG, GARRE1, DHRS7, ABL1, IGHMBP2, GADD45A, LRP10, PUF60, APBB2, DIPK1A, EVL, RRP12, SQOR, PPOX, GAA, TATDN2, TRAK2, PROS1, LPAR2, SCCPDH, LYN, SKIC8, MNAT1, FZD7, PPP2R5A, ARHGAP1, SPTAN1, PMM2, PSMF1, SDHB, BLCAP, SLC75A1, PXN, NR1H2, CDCA4, ALDOA, LIPA, POLG2, ZMYM2, FEZ2, JUN, EPHB2, B4GAT1, RAC2, TMED10, GSTZ1, RHEB, CYTH1, HOXA5, TRIM2, UBE2L6, REEP5, KIAA0753, PSMD2, RAD9A, HADH, SCARB1, POLB, GNAI2, TPD52L2, CDC25B, EAPP, MEF2C, SLC25A13, RSU1, PPP2R3C, DMTF1, PDIA5, PSME2, KIFBP, GNPDA1, PACSIN3, PIK3C3, BMP4, CTNND1, VGLL4, PLA2G4A, WDR7, MBOAT7, DNMT1, ZW10, ORC1, IGFBP3, CD320, DSG2, DDR1, CCP110, HSPA1A, NOSIP, SFN, CIRBP, SMNDC1, PTK2B, SUV39H1, TSPAN3, RNH1, TSPAN4, ZNF451, NMT1, C5, ZNF586, GATA3, TGFB3, COL1A1, GALE, MTF2, BIRC2, HTATSF1, CLSTN1, COQ8A, NCK1, BZW2, TOMM34, MINDY1, ZMIZ1, PDLIM1, HSD17B11, MTHFD2, SPEN, HDGFL3, PLS1, IGF2R, MRPS2, AMDHD2, PHKG2, TOPBP1, GLI2, CEMIP2, EGF, MAPK13, CBLB, DPH2, BTK, INPP4B, TFAP2A, SPRED2, GNB5, COL4A1, TBC1D31, GRWD1, ILK, DUSP22, ITGB1BP1, STX4, EPN2, MYCBP2, COG7, BCL7B, TRIB3, PRAF2, RB1, CPSF4, PRPF4, ELAC2, ATP11B, SNX7, CSNK1E, HSPD1, LRRC41, USP6NL, SESN1, PLP2, RXYLT1, PSMD10, MAP7, TMEM109, EBP, KDM5A, PTPN6, ANO10, TIAM1, ARHGEF2, ABCC5, EED, SMAD3, PCM1, ETS1, EPRS1, CSRP1, JMJD6, ATF1, CASK, ENOPH1, FOXO4, GRN, DHX29, HERC6, CHN1, EML3, ACAA1, MLLT11, DNTTIP2, RNPS1, CHEK2, CASP2, SLC2A6, RFC5, DNM1L, H2AZ2, CDKN1A, SUZ12, GET1, NFKBIE, USP14, MYLK, PTPRF, EPHA3, TIPARP, HEATR1, RFX5, MELK, IFRD2, PPARD, MAPK1IP1L, YME1L1, LOXL1, CLTC, EGFR, DHDDS, TNFRSF21, RRS1, CASC3, MAPK9, TBPL1, UBQLN2, SYNE2, MTFR1, MCM3, TIMM17B, BLVRA, LSM5, IL1B, RAP1GAP, FBXL12, NPC1, PRR7, ALAS1, LGALS8, PDGFA, DNM1, CDK4, GABPB1, PKIG, ME2, EIF4G1, FOSL1, DDB2, WIPF2, PTPN12, ECH1, FKBP14, SHC1, SCYL3, PNKP, TIMP2, SMC4, UBE2J1, LAGE3, CDKN1B, SLC25A14, SYK, RBM34, NCK2, PAN2, GHR, MUC1, APOE, CRYZ

Column: 41419_2025_8295_MOESM12_ESM.xlsx-Supplement3-genes
Genes (180): CCNA2, RSU1, MTFR1, MCM3, UBQLN2, RTN2, PCBD1, UBE2C, MAPK1IP1L, TM9SF3, DYNLT3, PLA2G15, PDS5A, PIP4K2B, DYRK3, CDK4, PPIE, ST7, PAICS, SPR, HMOX1, CGRRF1, JADE2, POLE2, FBXO7, SMARCA4, BPHL, CDC25A, PUF60, GNAI1, ACAT2, RPN1, LSM5, TIPARP, ANO10, CDKN1A, MNAT1, FCHO1, PFKL, BDH1, CRTAP, CREG1, WDTC1, P4HTM, TCERG1, STAT5B, LIPA, FOSL1, HDGFL3, CNDP2, TIMELESS, DRAP1, NPC1, MAPKAPK2, PLOD3, NUP62, PPARD, SMC4, MYCBP2, PARP2, LSM6, CSK, MRPL12, TMEM50A, STX1A, RRAGA, ATF1, MRPS16, PRKACA, TIMM9, USP22, SMARCC1, GDPD5, FIS1, MRPS2, TIMP2, TBPL1, PTPN1, CDC45, JUN, ATF5, IER3, ST3GAL5, BIRC5, TES, CCNA1, AKAP8, CCND1, BAMBI, USP7, CALU, CBR1, CAST, CCNB2, APPBP2, FGFR4, PLK1, PSMB10, DCTD, SORBS3, KIF5C, GTF2E2, RAB11FIP2, DNAJB1, NIT1, IFRD2, AURKA, EPB41L2, KEAP1, DCK, RALA, CCNH, EIF5, ALDOC, FYN, NUP85, TBXA2R, DFFA, KAT6B, SSBP2, ENOSF1, NCOA3, TSKU, KDM5B, ALAS1, TOMM70, FOXO4, TLCD3A, CASC3, CLPX, TCEA2, ANXA7, C2CD5, SLC5A6, AKT1, MCOLN1, GET1, KIF20A, GLOD4, TCFL5, NUP88, WASHC4, ITGAE, ARL4C, HSPD1, LGMN, COL1A1, IGF2R, PCMT1, POLG2, USP1, GNAS, HS2ST1, ADI1, SLC35B1, SENP6, GABPB1, NFIL3, LRRC41, SYPL1, STMN1, TMEM97, ZFP36, WFS1, ABHD6, ADRB2, NNT, TIAM1, SPAG7, MICALL1, MIF, ARHGAP1, LIG1, ASAH1, PLEKHJ1, TRAK2, TP53, PDHX, SUV39H1, MAPKAPK5
